Source: Rummagene, which extracts columns of genes from supplementary tables. Genes are given as human symbols even where the study used another organism, and not in the table's order.

Genes (1153): ABTB1 ABTB2 ABTB3 ADGRA3 AKTIP ALPL AMBRA1 AMFR AMN1 ANAPC1 ANAPC10 ANAPC11 ANAPC2 ANKFY1 ANKIB1 ANKRD13A ANKRD13B ANKRD13D ANKRD60 ANP32A ANP32B ANP32D ANP32E APAF1 AREL1 ARIH1 ARIH2 ARK2C ASB1 ASB10 ASB11 ASB12 ASB13 ASB14 ASB15 ASB16 ASB17 ASB2 ASB3 ASB4 ASB5 ASB6 ASB7 ASB8 ASB9 ASCC2 ASPN ASPSCR1 ASXL2 ATAD1 ATAD2B ATG16L1 ATG7 ATRX ATXN3 ATXN3L AUP1 BACH1 BACH2 BAG1 BAG6 BAP1 BARD1 BAZ1A BAZ1B BCL6 BCL6B BFAR BIRC2 BIRC3 BIRC6 BIRC7 BMI1 BOP1 BRAP BRCA1 BRCC3 BRIP1 BRSK1 BRWD1 BRWD3 BTBD1 BTBD16 BTBD2 BTBD3 BTBD6 BTBD7 BTBD8 BTBD9 BTRC CACUL1 CAND1 CAPN15 CARMIL1 CARMIL2 CATSPER2 CBL CBLB CBLC CBLL1 CBLL2 CCDC40 CCIN CCL18 CCNB1IP1 CCNF CD180 CDC20 CDC20B CDC34 CDC40 CEP78 CFAP52 CFAP57 CGRRF1 CHD3 CHD4 CHD5 CHD6 CHFR CIAO1 CISH CNOT4 COMMD3 COP1 COPA COPS2 COPS3 COPS4 COPS5 COPS6 COPS7A COPS7B COPS8 CORO7 CRBN CSF1 CSH1 CSTF1 CUEDC1 CUEDC2 CUL1 CUL2 CUL3 CUL4A CUL4B CUL5 CUL7 CUL9 CYLD DAW1 DCAF1 DCAF10 DCAF11 DCAF12 DCAF13 DCAF15 DCAF16 DCAF17 DCAF4 DCAF5 DCAF6 DCAF8 DCN DCST1 DCUN1D1 DCUN1D2 DCUN1D3 DCUN1D4 DCUN1D5 DDA1 DDB1 DDB2 DDI1 DDI2 DET1 DLK2 DNAJB2 DPF1 DPF2 DPF3 DTL DTX1 DTX2 DTX3 DTX3L DTX4 DZANK1 ECM2 ECT2L EED EID3 EIF2AK4 EIF3A EIF3C EIF3E EIF3F EIF3H EIF3I EIF3M EIF6 ELOA ELOB ELOC ENC1 EPN1 EPN2 EPN3 EPS15 ERCC8 EWSR1 FAF1 FAF2 FANCL FAU FBH1 FBXL12 FBXL13 FBXL14 FBXL15 FBXL16 FBXL17 FBXL18 FBXL19 FBXL2 FBXL20 FBXL22 FBXL3 FBXL4 FBXL5 FBXL6 FBXL7 FBXL8 FBXO10 FBXO11 FBXO15 FBXO16 FBXO17 FBXO2 FBXO21 FBXO22 FBXO24 FBXO25 FBXO27 FBXO28 FBXO3 FBXO30 FBXO32 FBXO33 FBXO34 FBXO36 FBXO38 FBXO39 FBXO4 FBXO40 FBXO41 FBXO42 FBXO43 FBXO44 FBXO46 FBXO47 FBXO48 FBXO5 FBXO6 FBXO7 FBXO8 FBXO9 FBXW10 FBXW10B FBXW11 FBXW12 FBXW2 FBXW4 FBXW5 FBXW7 FBXW8 FBXW9 FMOD FUS FZR1 G2E3 GAN GCA GEMIN5 GET1 GGA1 GGA2 GGA3 GMCL1 GMCL2 GNB1 GNB2 GNB3 GNB4 GNB5 GP1BA GPS1 GRWD1 GSE1 GTF2H2 GTF3C2 GTPBP6 GZF1 HACE1 HDAC6 HECTD1 HECTD2 HECTD3 HECTD4 HECW1 HECW2 HERC1 HERC2 HERC3 HERC4 HERC5 HERC6 HERPUD1 HERPUD2 HGS HIC1 HIC2 HIRA HLTF HSPA9 HUWE1 IBTK IGFALS IKBKB IMPACT IQUB IRF2BP2 IRF2BPL IRF9 ISG15 ITCH KAT6A KBTBD11 KBTBD2 KBTBD3 KBTBD4 KBTBD6 KBTBD7 KBTBD8 KCTD9 KDM2A KDM2B KIF21A KIF21B KLHL1 KLHL10 KLHL11 KLHL12 KLHL13 KLHL14 KLHL15 KLHL17 KLHL18 KLHL2 KLHL20 KLHL21 KLHL22 KLHL23 KLHL24 KLHL25 KLHL26 KLHL27 KLHL28 KLHL3 KLHL30 KLHL31 KLHL32 KLHL34 KLHL36 KLHL38 KLHL4 KLHL40 KLHL41 KLHL5 KLHL6 KLHL7 KLHL8 KLHL9 KMT2C KMT2D LATS1 LATS2 LINGO2 LNX1 LNX2 LONRF1 LONRF2 LONRF3 LRG1 LRGUK LRR1 LRRC1 LRRC10 LRRC2 LRRC20 LRRC31 LRRC32 LRRC38 LRRC39 LRRC40 LRRC57 LRRC8A LRRC8B LRRC8C LRRC8D LRRC8E LRRN3 LRRN4 LRSAM1 LTN1 LZTR1 MAGI1 MAP10 MAP3K1 MAPKBP1 MARCHF1 MARCHF10 MARCHF2 MARCHF3 MARCHF4 MARCHF5 MARCHF6 MARCHF7 MARCHF8 MARCHF9 MARK1 MARK2 MARK3 MARK4 MDM2 MDM4 MEX3A MEX3B MEX3C MEX3D MGRN1 MIB1 MIB2 MID1 MID2 MIDN MKRN1 MKRN2 MKRN3 MLST8 MMS22L MNAT1 MOCS3 MPG MPND MSL2 MUL1 MYCBP2 MYLIP MYNN MYSM1 N4BP2 NACA NACA2 NACC1 NACC2 NAE1 NAIP NBEAL2 NBR1 NEDD1 NEDD4 NEDD4L NEDD8 NEIL3 NEK11 NEURL1 NEURL2 NFATC2IP NFX1 NFXL1 NHLRC1 NLE1 NLRP11 NLRP13 NLRP14 NLRP4 NOSIP NPLOC4 NSD1 NSD2 NSD3 NSF NSFL1C NSMAF NSMCE2 NSMCE4A NUB1 NUP153 NUP37 NWD1 OASL OBI1 OPTC OTUD7A OTUD7B PAAF1 PAFAH1B1 PAK1IP1 PAN2 PARP10 PATZ1 PCGF1 PCGF2 PCGF3 PCGF5 PCGF6 PCID2 PDZRN3 PDZRN4 PEX10 PEX12 PEX2 PEX7 PHF10 PHF21A PHF7 PIAS1 PIAS2 PIAS3 PIAS4 PIN1 PJA1 PJA2 PLAA PLRG1 PML POC1A POC1B PODNL1 POLH POLI POLK POLQ POMP PPIL2 PPP1R11 PPP1R7 PRAMEF1 PRAMEF13 PRAMEF14 PRAMEF2 PRELP PRKN PRPF19 PRPF4 PRPF8 PSMA1 PSMA2 PSMA3 PSMA4 PSMA5 PSMA6 PSMA7 PSMA8 PSMB1 PSMB10 PSMB2 PSMB3 PSMB4 PSMB5 PSMB6 PSMB7 PSMB8 PSMB9 PSMC1 PSMC2 PSMC3 PSMC4 PSMC5 PSMC6 PSMD1 PSMD11 PSMD12 PSMD13 PSMD14 PSMD2 PSMD3 PSMD4 PSMD6 PSMD7 PTEN PWP1 RAB40A RAB40B RAB40C RABGEF1 RACK1 RAD18 RAD23A RAD23B RAG1 RANBP2 RANGAP1 RAPSN RBBP4 RBBP5 RBBP6 RBBP7 RBCK1 RBM10 RBM5 RBSN RBX1 RC3H1 RC3H2 RCBTB1 RCBTB2 RCHY1 REV1 RFFL RFPL1 RFPL2 RFPL3 RFPL4B RFWD3 RHBDD3 RHOBTB1 RHOBTB2 RHOBTB3 RING1 RLIM RNF10 RNF103 RNF11 RNF111 RNF112 RNF113A RNF113B RNF114 RNF115 RNF121 RNF122 RNF123 RNF125 RNF126 RNF128 RNF13 RNF130 RNF133 RNF135 RNF138 RNF139 RNF14 RNF141 RNF144A RNF144B RNF145 RNF146 RNF148 RNF149 RNF150 RNF151 RNF152 RNF157 RNF166 RNF167 RNF168 RNF169 RNF17 RNF170 RNF175 RNF180 RNF181 RNF182 RNF183 RNF185 RNF186 RNF19A RNF19B RNF2 RNF20 RNF207 RNF208 RNF212 RNF213 RNF214 RNF216 RNF220 RNF24 RNF25 RNF26 RNF31 RNF32 RNF34 RNF38 RNF39 RNF4 RNF40 RNF41 RNF43 RNF44 RNF5 RNF6 RNF7 RNF8 RNFT1 RNFT2 RNH1 RPS27A RRP9 RSPRY1 RSU1 RWDD1 RWDD3 RWDD4 RXFP1 RYBP SACS SAE1 SEC13 SENP1 SENP2 SENP3 SENP5 SENP6 SENP7 SENP8 SF3A1 SH3RF1 SH3RF2 SHARPIN SHOC2 SIAH1 SIAH2 SIK2 SIK3 SKIC8 SKP1 SKP2 SLIT1 SLIT3 SLX4 SMARCAD1 SMU1 SMURF1 SMURF2 SNRK SNRNP25 SNRNP40 SOCS1 SOCS2 SOCS3 SOCS4 SOCS5 SOCS6 SOCS7 SPAG16 SPOP SPOPL SPSB1 SPSB2 SPSB3 SPSB4 SQSTM1 SRFBP1 STAM STAM2 STAMBP STAMBPL1 STRAP STRN STRN4 STUB1 SUMO1 SUMO2 SUMO3 SUMO4 SYTL4 SYVN1 TAB2 TAB3 TAF15 TAF5 TAF5L TANK TBCEL TBL1X TBL1XR1 TBL1Y TBL2 TBL3 TCHHL1 TDRD3 TENT4A TEP1 TEX13A TIGD5 TLE1 TLE2 TLE3 TLE4 TMUB1 TMUB2 TNFAIP3 TNRC6C TOLLIP TOM1 TOM1L1 TOM1L2 TOPORS TOR1AIP2 TRAF2 TRAF3 TRAF4 TRAF5 TRAF6 TRAF7 TRAIP TREH TRIM10 TRIM11 TRIM13 TRIM15 TRIM16 TRIM17 TRIM2 TRIM21 TRIM22 TRIM23 TRIM24 TRIM25 TRIM26 TRIM27 TRIM28 TRIM3 TRIM31 TRIM32 TRIM33 TRIM34 TRIM35 TRIM36 TRIM37 TRIM38 TRIM39 TRIM4 TRIM40 TRIM41 TRIM42 TRIM43 TRIM45 TRIM46 TRIM47 TRIM48 TRIM49 TRIM5 TRIM50 TRIM52 TRIM54 TRIM55 TRIM56 TRIM58 TRIM59 TRIM6 TRIM60 TRIM61 TRIM62 TRIM63 TRIM65 TRIM67 TRIM68 TRIM69 TRIM7 TRIM71 TRIM72 TRIM73 TRIM74 TRIM8 TRIM9 TRIML1 TRIP12 TSFM TSG101 TTC3 TTC5 TULP4 UBA1 UBA2 UBA3 UBA5 UBA52 UBA6 UBA7 UBAC1 UBAC2 UBAP1 UBAP2 UBAP2L UBASH3A UBASH3B UBB UBC UBD UBE2A UBE2B UBE2C UBE2D1 UBE2D2 UBE2D3 UBE2D4 UBE2E1 UBE2E2 UBE2E3 UBE2F UBE2G1 UBE2G2 UBE2H UBE2I UBE2J1 UBE2J2 UBE2K UBE2L3 UBE2L6 UBE2M UBE2N UBE2NL UBE2O UBE2Q1 UBE2Q2 UBE2QL1 UBE2R2 UBE2S UBE2T UBE2U UBE2V1 UBE2V2 UBE2W UBE2Z UBE3A UBE3B UBE3C UBE4A UBE4B UBFD1 UBL3 UBL4A UBL4B UBL5 UBL7 UBLCP1 UBOX5 UBQLN1 UBQLN2 UBQLN3 UBQLN4 UBQLNL UBR1 UBR2 UBR3 UBR4 UBR5 UBR7 UBTD1 UBTD2 UBXN1 UBXN10 UBXN2A UBXN2B UBXN4 UBXN6 UBXN7 UBXN8 UCHL1 UCHL3 UCHL5 UEVLD UFD1 UFM1 UHRF1 UHRF2 UIMC1 UMODL1 UNK UNKL USP1 USP10 USP11 USP12 USP13 USP14 USP15 USP16 USP17L2 USP18 USP19 USP2 USP20 USP21 USP22 USP24 USP25 USP26 USP28 USP29 USP3 USP30 USP31 USP32 USP33 USP34 USP35 USP36 USP37 USP38 USP39 USP4 USP40 USP42 USP43 USP44 USP45 USP46 USP47 USP48 USP49 USP5 USP50 USP51 USP53 USP54 USP6 USP7 USP8 USP9X USP9Y USPL1 UTP15 VCP VHL VHLL VPS11 VPS13D VPS18 VPS36 VPS41 VPS8 WDFY2 WDHD1 WDR1 WDR12 WDR17 WDR18 WDR19 WDR20 WDR24 WDR25 WDR26 WDR3 WDR31 WDR33 WDR36 WDR37 WDR38 WDR43 WDR44 WDR47 WDR48 WDR49 WDR5 WDR53 WDR55 WDR59 WDR5B WDR64 WDR76 WDR82 WDR83 WDR86 WDR88 WDR90 WDSUB1 WDTC1 WSB1 WSB2 WWP1 WWP2 XIAP YAF2 ZBTB1 ZBTB10 ZBTB11 ZBTB12 ZBTB14 ZBTB16 ZBTB17 ZBTB18 ZBTB2 ZBTB20 ZBTB21 ZBTB22 ZBTB24 ZBTB25 ZBTB26 ZBTB3 ZBTB32 ZBTB33 ZBTB34 ZBTB35 ZBTB37 ZBTB38 ZBTB39 ZBTB4 ZBTB40 ZBTB41 ZBTB43 ZBTB44 ZBTB45 ZBTB46 ZBTB47 ZBTB48 ZBTB49 ZBTB5 ZBTB6 ZBTB7A ZBTB7B ZBTB7C ZBTB8A ZBTB9 ZER1 ZFAND2B ZFAND3 ZFAND4 ZFAND5 ZFAND6 ZFPL1 ZFYVE19 ZMIZ1 ZMIZ2 ZMYND11 ZNF106 ZNF587 ZNF598 ZNRF1 ZNRF2 ZNRF3 ZNRF4 ZRANB1 ZRANB3 ZSWIM2 ZSWIM6 ZYG11A ZYG11B ZZEF1
Column: IJC-148-2579-s002.xlsx-PC9-NCBI_gene_symbol; IJC-148-2579-s002.xlsx-HCC827-NCBI_gene_symbol
Caption: 75 and 121 siRNA pools in PC9 and HCC827, respectively (Figure 1B and Table **S1**)  Table S1 Analysis of the siRNA screen data  Click here for additional data file

Paper: PMC8048518
